Gene lists read by software from the paper's tables and supplementary files (Rummagene). Names were converted to human gene symbols, whatever the organism studied; row order is not kept.

Genes (10): ARID2, BRCA2, EZH2, FAT1, KMT2C, KRAS, NF1, PREX2, SF3B1, TP53
Column: v1.xml-Table_2-Gene

Paper: PMC9473664
